Source: Rummagene, which extracts columns of genes from supplementary tables. Genes are given as human symbols even where the study used another organism, and not in the table's order.

Genes (80): A1BG ACTC1 ADCY9 AHSG AMBP APOA1 APOA2 APOA4 APOB APOC2 APOC3 APOH APOL1 AZGP1 C1QA C1QC C1R C1S C2 C4BPA CD14 CD5L CFB CNDP1 CRP CSF1 CYP21A2 ECM1 ERVMER34-1 F13A1 F13B FBLN1 FETUB FN1 GPX3 HRG IGFBP3 IL18 IL6 ITGAL ITIH2 ITIH4 KLKB1 KNG1 LBP LCAT LEP LEPR LUM MASP1 MBL2 MMP2 MMP9 MRS2 MYL3 PI16 PLTP PON1 PRDX2 PRG4 PROC PROS1 PROZ SAA4 SCN2A SERPINA1 SERPINA10 SERPINA3 SERPINE1 SERPINF1 SERPINF2 SHBG SLC25A6 TGFB1 THRB TIMP1 VASN VCAM1 VWF XPNPEP1
Column: pone.0161129.s001.docx-0-Gene_Symbol
Caption: iTRAQ mass spectrometry analysis, and the peptides measured in this study are provided in **S1 File**  Table A. Peptides and Corresponding Proteins. Table B. Peptide Transitions, Collision Energies, and Fragmentor Voltages for Biomarker Panel. Table C. Demographic Characteristics of Heart Failure and Healthy Control Patients. Table D. Positive and Negative Predictive Values for Biomarker Panel. Fig A. Correlation Plots Between Peptides for Apolipoprotein C-II and Complement Component C9. Fig B. Biomarker Scores in Chronic Heart Failure Patients and Normal Controls.(DOCX)  Click here for additional data file

Paper: PMC4985129
